Paper: PMC11866898
Gene lists read by software from the paper's tables and supplementary files (Rummagene). Names were converted to human gene symbols, whatever the organism studied; row order is not kept.

Column: 13195_2025_1702_MOESM4_ESM.docx-0-PRNP
Genes (6): AARS2, ABCA7, ABCC1, EIF4G1, EPHA1, SORT1

Column: 13195_2025_1702_MOESM4_ESM.docx-0-APBB2
Genes (14): APOE, ARHGAP35, ATP13A2, BACE1, BIN1, BTNL2, C9orf72, CCNF, CSF1R, CTSC, CYLD, DCTN1, FUS, VCP

Column: 13195_2025_1702_MOESM4_ESM.docx-0-GBA
Genes (10): GFRA2, HCFC1, INPP5D, ITPR3, KIF5A, LRP1, LRRK2, MATR3, MOBP, SQSTM1

Column: 13195_2025_1702_MOESM4_ESM.docx-0-NME8
Genes (14): NOTCH3, OPTN, PLA2G6, PLP1, PRKAR1B, PSAP, PSEN1, RAB38, SCN8A, SERPINA1, SIGMAR1, SLC9A6, SORL1, SORT1

Column: 13195_2025_1702_MOESM4_ESM.docx-0-TBK1
Genes (8): TIA1, TMEM106B, TOMM40, TREM2, TRPM7, TSC1, TSC2, UNC13A
